Paper: PMC11740738
Gene lists read by software from the paper's tables and supplementary files (Rummagene). Names were converted to human gene symbols, whatever the organism studied; row order is not kept.

Column: peerj-13-18818-s002.csv--Unnamed_0
Genes (49): AGT, AAK1, ATF7IP, CDKN1B, BRD7, CDK2AP1, BTG3, BRAF, BCL6, ADCK5, CDKN1A, BRCA1, CCND1, AKR1B1, AKT1, CDK18, CEBPB, ABI3, CSNK1A1, AURKA, BMI1, CDKN2A, CDK4, BLK, CBX8, ACLY, SELENOH, CHEK1, CDK1, BAG3, CTNNAL1, CDKN2AIP, ARPC1B, ALOX15B, BLVRA, ATM, CPEB1, AR, CBX7, AXL, CDKN2B, CKB, CDKN1C, ASF1A, ASPH, CDK6, BHLHE40, CAV1, CENPA

Column: peerj-13-18818-s002.csv--CSNK2A
Genes (49): HRAS, HEPACAM, HDAC4, G6PD, DEK, FASTK, IGFBP6, HSPA5, DPY30, EHF, E2F1, HSPB2, HIVEP1, CCN1, DGCR8, GNG11, FOS, ID4, GAPDH, ERRFI1, GLB1, FOXM1, DHCR24, HK3, ID1, EZH2, GATA4, DUSP16, HMGB1, HDAC1, IGFBP1, GRK6, EWSR1, DUSP3, ETS2, HJURP, EPHA3, DLX2, ENDOG, ETS1, CXCL1, IFNG, IGFBP3, DHX9, FOXO3, GKN1, DDB2, FBXO31, FXR1

Column: peerj-13-18818-s002.csv--IGFBP5
Genes (46): MORC3, ITGB4, KSR2, KDM5B, ING1, MAPK12, MAP3K6, MAP2K7, MXD4, MAP2K3, KDM4A, MCRS1, MAP2K1, MAGEA2, MAPK14, LATS1, MAP2K2, MAP4K1, IL1A, ING2, ITPKB, CIP2A, IRF3, LGALS3, MATK, MAP3K7, LIMA1, ITSN2, KCNJ12, MAD2L1, MAP2K6, IRF5, MAGOH, MOB3A, MAPKAPK5, MDH1, LIMK1, ITPK1, LEO1, KL, MAST1, MECP2, IRF7, MCL1, MMP9, CXCL8

Column: peerj-13-18818-s002.csv--MVK
Genes (47): POT1, PEBP1, NEK1, PSMB5, PDIK1L, PPM1B, PLA2R1, NADK, NOX4, PAK4, MYC, PTTG1, NR2E1, NEK6, PRKCH, PDCD10, PIAS4, PDZD2, MYLK, PATZ1, PMVK, PEX19, PRKCD, PNPT1, PIM1, PROX1, CAVIN1, PCGF2, OTX2, PML, NUAK1, NANOG, P3H1, PSMD14, PBRM1, NEK4, NINJ1, NDRG1, PRMT6, PKM, PPM1D, NTN4, NFE2L2, PRPF19, POU5F1, NOTCH3, PDPK1

Column: peerj-13-18818-s002.csv--RAD21
Genes (48): SOD1, SUPT5H, TBX2, RAF1, SRSF1, RSL1D1, SLC16A7, SIN3B, RNASEL, SIRT1, RUVBL2, TERT, SLC13A3, TERF2, STK40, SENP2, STK32C, SOCS1, RUNX1, SPIN1, RBX1, SGK1, SMURF2, RPS6KA6, SIK1, STAT5B, SMARCB1, SMARCA4, SIRT6, SOX5, SENP1, SYK, SRC, SORBS2, RB1, SOX2, SERPINE1, SFN, SMG1, RBP2, SPOP, SENP7, TFAP4, SREBF1, SP1, SNAI1, TACC3, SIX1

Column: peerj-13-18818-s002.csv--TFDP1
Genes (29): WT1, ZFP36, TXN, WNT2, WNT16, TMSB4X, VEGFA, ZMAT3, TGFB1I1, TOP1, YPEL3, TNFSF13, VENTX, TRIM28, WRN, TP63, ZNF148, WWP1, TPR, YAP1, TRPM8, TXNIP, UBTD1, USP1, TNFSF15, TP53, TYK2, TLR3, XAF1
